Paper: PMC9299430
Source: Rummagene, which extracts columns of genes from supplementary tables. Genes are given as human symbols even where the study used another organism, and not in the table's order.

Column: Table_3.xlsx-Myeloid-gene
Caption: subclusters, successfully developing the immune subcluster signatures. ( Supplementary Figures 3, 4 , and **Supplementary Table 3**)  Click here for additional data file
Genes (113): ALOX5AP, APOC1, APOE, APP, ARL4C, BCL11A, C12orf75, C1QA, C1QB, C1QC, CCDC50, CCL5, CD1C, CD1E, CD69, CDKN1C, CLEC10A, CLEC4C, CLIC3, CXCL8, CXCR3, CXCR4, CYB561A3, DERL3, DUSP5, ERN1, FCER1A, FCGR3A, FGFBP2, GAS6, GNLY, GPNMB, GPR183, GSN, GZMB, GZMH, H1-2, H2AC18, H2AC6, H2BC12, HERPUD1, HLA-DPA1, HLA-DPB1, HLA-DQA1, HLA-DQA2, HLA-DQB1, HLA-DRA, IFI27, IFITM2, IL3RA, IRF4, IRF7, IRF8, ITM2C, JCHAIN, LAMP5, LDLRAD4, LILRA4, LRRC26, LST1, LTB, LYPD2, MAP1A, MAPKAPK2, MS4A7, MTSS1, MZB1, N4BP2L1, NAP1L1, NIBAN3, NKG7, NR3C1, NUCB2, OFD1, PLAC8, PLD4, PLP2, PPP1R14B, PTCRA, PTGDS, PTPRCAP, PTPRS, RGS1, RHOC, RNASE1, RUNX2, S100A12, S100A8, S100A9, S100B, SCT, SEC61B, SEL1L3, SELENOS, SELL, SERPINF1, SLC15A4, SLC20A1, SMPD3, SOX4, SPCS1, SPIB, SPP1, STMN1, TCF4, TCF7L2, TCL1A, TNFSF9, TPM2, TSPAN13, TXN, UGCG, VCAN

Column: Table_3.xlsx-T_NK_cell-gene
Caption: subclusters, successfully developing the immune subcluster signatures. ( Supplementary Figures 3, 4 , and **Supplementary Table 3**)  Click here for additional data file
Genes (40): CCL3, CCL4, CD7, CD74, CD8A, CD8B, CLIC3, CST3, CST7, CTSW, DUSP4, FCER1G, FCGR3A, FGFBP2, GNLY, GZMB, GZMH, GZMK, HLA-DQB1, HLA-DRA, HNRNPH1, IGFBP7, KLRB1, KLRD1, KLRF1, LMNA, LTB, LYZ, MYOM2, N4BP2L2, NKG7, PLAC8, PRF1, PTGDS, RGS1, SAT1, SPON2, TNFRSF4, TYROBP, VMP1

Column: Table_3.xlsx-B_cell-gene
Caption: subclusters, successfully developing the immune subcluster signatures. ( Supplementary Figures 3, 4 , and **Supplementary Table 3**)  Click here for additional data file
Genes (105): AIF1, ANKRD28, ANXA1, ANXA2, APOC1, APOE, AQP3, ATP5MC3, BTG2, C1QA, C1QB, CALR, CCL3, CD27, CD38, CD59, CD63, CHCHD2, CITED2, COXFA4L3, CRELD2, CST3, CXCL8, DERL3, DNAJB11, DNAJB9, ERLEC1, FCER1G, FKBP11, FKBP2, GAPDH, GSN, H1-10, H1-2, H2AZ1, H4C3, HERPUD1, HM13, HSP90B1, HSPA1A, HSPA1B, HSPA5, ID2, IFI6, IFITM3, IGLL5, IL32, ITM2C, JCHAIN, JSRP1, JUN, KDELR2, LGALS1, LMAN1, LST1, LYZ, MANF, MS4A6A, MYDGF, MZB1, NKG7, NUCB2, OSTC, P4HB, PDIA4, PDIA6, PIM2, PLAUR, PPIB, PRDM1, PRDX4, RABAC1, RPN2, RRBP1, S100A11, SDC1, SDF2L1, SEC11C, SEC61B, SEC61G, SELENOK, SELENOS, SPCS1, SPCS2, SPCS3, SRGN, SRM, SSR3, SSR4, SUB1, TMED10, TMED2, TMED9, TMEM258, TMEM59, TNFRSF17, TRAM1, TRIB1, TXN, TXNDC11, TXNDC15, TYROBP, UBE2J1, VIM, XBP1
